Source: Rummagene, which extracts columns of genes from supplementary tables. Genes are given as human symbols even where the study used another organism, and not in the table's order.

Genes (53): RPL23A, ASMTL, ARSH, DDX3Y, UBA1, EIF2S3, PNPLA4, ZBED1, ZNF280B, CSF2RA, PLCXD1, EIF1AY, DHRSX, TBL1X, MXRA5, SHOX, PPP2R3B, SLC25A6, ZNF280A, CD99, KDM6A, SRY, NLGN4X, OR4C6, TSPY3, ANOS1, P2RY8, XG, AMELY, EIF1AX, GPR143, GPM6B, ARSD, PSMB6, ZFY, PUDP, HSFY2, GTPBP6, RPL31, TSPY1, GYG2, SHROOM2, PRKX, CRLF2, USP9Y, ARSL, AKAP17A, PRAME, EI24, TXLNG, RBMY1A1, STS, IL3RA
Column: 41467_2024_52384_MOESM4_ESM.xlsx-Supp_Data_S4-Unnamed_4

Genes (60): ZNF160, GPR143, COMMD2, EIF1AX, SF3A2, SLC25A6, EIF2S3, AKAP17A, ARSD, GYG2, NLGN4X, PRKX, USP9X, SHROOM2, MXRA5, SHOX, CD99, TSPY3, BCORL1, PRELID1, CSF2RA, OFD1, PRB3, ZBED1, HINT1, RBMY1A1, DDX3X, ZFY, PRAME, TBL1X, DHRSX, ANOS1, P2RY8, EIF1AY, ARSH, UBA1, TSPY1, XG, ASMTL, CRLF2, RPF2, SRY, GTPBP6, KDM6A, ARSL, EI24, ZNF280B, PRB1, GPM6B, IL3RA, PUDP, ZMYND8, PNPLA4, CHP2, PLCXD1, STS, AMELY, PPP2R3B, ARPC1A, ZNF280A
Column: 41467_2024_52384_MOESM4_ESM.xlsx-Supp_Data_S5-Unnamed_4

Genes (17): PNPLA4, ARSL, STS, PRKX, MXRA5, PUDP, CD99, DHRSX, ANOS1, ZBED1, NLGN4X, GYG2, ARSD, ARSH, GPR143, TBL1X, XG
Column: 41467_2024_52384_MOESM4_ESM.xlsx-Supp_Data_S6-Unnamed_2

Genes (28): ARSL, IL3RA, GYG2, P2RY8, ARSH, STS, CRLF2, MXRA5, CD99, PRKX, GPR143, SLC25A6, AKAP17A, DHRSX, CSF2RA, SHOX, ANOS1, XG, PUDP, GTPBP6, ASMTL, ARSD, PLCXD1, NLGN4X, PPP2R3B, TBL1X, ZBED1, PNPLA4
Column: 41467_2024_52384_MOESM4_ESM.xlsx-Supp_Data_S6-Unnamed_6

Genes (31): SHOX, PUDP, ARSD, GPR143, STS, NLGN4X, P2RY8, HINT1, MXRA5, PLCXD1, SLC25A6, AKAP17A, ASMT, ANOS1, GTPBP6, PPP2R5B, DHRSX, CD99, IL3RA, ZBED1, PRELID1, ARSH, CRLF2, CSF2RA, ARSL, GYG2, ASMTL, PRKX, TBL1X, PNPLA4, XG
Column: 41467_2024_52384_MOESM4_ESM.xlsx-Supp_Data_S6-Unnamed_10

Genes (34): AKAP17A, PPP2R3B, ZNF160, SLC25A6, PRB3, DHRSX, NLGN4X, GTPBP6, HINT1, P2RY8, CRLF2, ARSL, ARSH, SF3A2, PLCXD1, ARSD, CD99, PUDP, XG, IL3RA, PRKX, STS, SHOX, MXRA5, GPR143, PNPLA4, ANOS1, CSF2RA, GYG2, ZBED1, PRB1, TBL1X, ASMTL, PRELID1
Column: 41467_2024_52384_MOESM4_ESM.xlsx-Supp_Data_S6-Unnamed_14

Genes (7): TSPY3, ZNF280A, HSFY2, RBMY1A1, PRAME, TSPY1, ZNF280B
Column: 41467_2024_52384_MOESM4_ESM.xlsx-Supp_Data_S7-Unnamed_1; 41467_2024_52384_MOESM4_ESM.xlsx-Supp_Data_S7-Unnamed_7; 41467_2024_52384_MOESM6_ESM.xlsx-Fig_2_a-Figure_2a_Ampliconic_genes_content_comparison_between_cattle_and_sheep

Genes (81): ZFYVE19, UBE2D2, IL3RA, PRKX, PUDP, ASMTL, AMELY, SRY, PPP2R3B, ARSD, ZFYVE16, SHOX, ZFYVE28, ZFYVE9, AKAP17A, ZNF280C, PRAME, GTPBP6, TSPY3, KIF22, ARSL, TUBA1A, SOBP, SLC25A6, RPL23A, RBMY1A1, PSMB6, KDM6A, EIF1AY, UBASH3A, ZFYVE27, TUBA1C, CRLF2, MOBP, UBE2D4, CD99, OR4C6, NANOS1, TUBA1B, ANOS1, PLCXD1, TSPY1, MXRA5, OXGR1, UBA1, GYG2, ZFYVE1, DDX3Y, HSFY2, ZNF280A, EIF1AX, ZFY, GPM6B, SHOX2, UBE2D1, CD99L2, FOXG1, STS, UBE2D3, PNPLA4, ZFYVE26, UBE2E1, EIF2S3, TXLNG, ZNF280D, HOXA13, EI24, GPR143, ZFYVE21, ARSH, TYROBP, P2RY8, ZNF280B, SHROOM2, TBL1X, TBL1XR1, DHRSX, TRIOBP, XG, USP9Y, CSF2RA
Column: 41467_2024_52384_MOESM4_ESM.xlsx-Supp_Data_S8-Supplementary_Data_S8_Cattle_Y-chromosome_reads_count_table_from_RNA-Seq_data_indicating_transcriptional_activity

Genes (80): FOXG1, ZFY, ARSH, ZFYVE26, HINT1, ZBED1, ZFYVE16, TBL1XR1, SLC25A6, ANOS1, GPR143, ZFYVE1, CSF2RA, NLGN4X, ZNF160, XG, PRELID1, RPF2, CRLF2, ZNF280B, AKAP17A, EIF1AY, OXGR1, MOBP, SRY, ZFYVE21, ARSL, CD99, PNPLA4, GPM6B, SHOX2, AARSD1, PPP2R3B, SF3A2, ARSD, CHP2, ARPC1A, STS, GYG2, GTPBP6, SHOX, EI24, UBA1, TSPY3, TBL1X, TYROBP, ASMTL, PUDP, CD99L2, BCORL1, DHRSX, SHROOM2, RBMY1A1, ASMT, PRKX, COMMD2, UBASH3A, MXRA5, ZFYVE19, TRIOBP, P2RY8, PRB3, ZMYND8, EIF2S3, KIF22, OFD1, PLCXD1, ZFYVE27, SOBP, DDX3X, PRB1, PRAME, AMELY, NANOS1, EIF1AX, KDM6A, ZFYVE9, USP9X, IL3RA, ZFYVE28
Column: 41467_2024_52384_MOESM4_ESM.xlsx-Supp_Data_S9-Supplementary_Data_S9_Sheep_Y-chromosome_reads_count_table_from_RNA-Seq_data_indicating_transcripts_activity

Genes (5): OR4C6, ZNF280B, TSPY1, TSPY3, PRAME
Column: 41467_2024_52384_MOESM4_ESM.xlsx-Supp_Data_S13-Unnamed_4

Genes (24): XG, OFD1, SHROOM2, STS, ZBED1, PUDP, CLDN34, DDX3X, DHRSX, PPP2R3B, CD99, GYG2, NLGN4X, ANOS1, GPR143, TBL1X, PNPLA4, ARSH, SLC25A6, MXRA5, SHOX, PRKX, AKAP17A, ARSL
Column: 41467_2024_52384_MOESM4_ESM.xlsx-Supp_Data_S15-Unnamed_4

Genes (32): SLC25A6, MXRA5, ARSH, XG, CRLF2, PNPLA4, ASMT, ARSD, GYG2, ANOS1, ZBED1, AMELX, ZFX, ASMTL, TBL1X, OFD1, AKAP17A, DDX3X, DHRSX, GTPBP6, P2RY8, NLGN4X, GPR143, CD99, PLCXD1, PRKX, ARSL, SHROOM2, STS, SHOX, IL3RA, PPP2R3B
Column: 41467_2024_52384_MOESM4_ESM.xlsx-Supp_Data_S16-Unnamed_4

Paper: PMC11436988
